Paper: PMC6708200
Gene lists read by software from the paper's tables and supplementary files (Rummagene). Names were converted to human gene symbols, whatever the organism studied; row order is not kept.

Column: 12931_2019_Article_1165.nxml--Primer_name
Genes (7): ENTPD7, BAX, CDKN2A, TP53, GAPDH, BCL2, MKI67
